Paper: PMC11075337
Source: Rummagene, which extracts columns of genes from supplementary tables. Genes are given as human symbols even where the study used another organism, and not in the table's order.

Column: 12863_2024_1228_MOESM5_ESM.xlsx-Immunogene-related_SNP-Gene_name
Genes (29): IL1RN PTGS2 IL1B NLRP3 PPARG CD14 TRIB3 ADGRF1 RSAD2 IL4 IL12B B2M TLR4 OLR1 IL17A CSF3 IFNG IL2RA IL1A MIP TNF IL10 CXCR4 TLR2 CCL20 TRAF6 IRF7 SLC11A1 IL6

Column: 12863_2024_1228_MOESM5_ESM.xlsx-Gene_name_and_SNP_number-Immunogene_name
Genes (5): ADGRF1 TLR4 NLRP3 TRAF6 TLR2

Column: 12863_2024_1228_MOESM6_ESM.xlsx-Trait-related_SNPs-Genes
Genes (444): ZMYM2 WNT9A CDH13 GUCY2D FSHB CAMKMT STX8 B4GALT6 IL12RB2 CD209 USP44 NF1 DMXL1 NCOA1 ZNF839 CTU2 KLB FGF5 NOD2 MTNR1A FUT8 NFIX CNTN4 RING1 PTPN5 HS3ST5 OBSCN GLIS1 DHX58 PGBD5 CLEC9A IGF1 PPARGC1A NLRP8 TSPAN12 RAB4A ELP5 TLR2 PGM5 EGFLAM SERPINB12 PARD6B PPP2R5C ZBTB39 PER2 BMPR1B CSN1S1 PANK2 EPB41L1 ACAA2 KITLG ICA1 PRND ELF5 IL15RA INHA DRD2 RICTOR GLI1 IBSP MASP2 OLR1 MYH10 USH2A MAPK14 TLR5 IZUMO1R ZBTB7C CNTN3 KIAA0753 TRAK2 RXRA MCTP2 MRC1 IFIH1 EPHA6 SMURF2 HSPA8 RNASEK KIRREL3 ESYT1 FAM184B SYN3 GLP2R GALNT2 CIDEC PRELID2 CLEC7A CSF2RB FST FTO GJB6 DGKQ NELL1 INHBA NLRC3 HIVEP3 DDX52 ZDHHC17 CXCL8 ITGA5 XPO5 CXCR4 ADCY5 COLGALT2 EPS8L3 SPATA7 CHD6 LALBA MYO5A NLRP12 PLB1 ARHGEF38 BBOF1 ITGA11 CAST NLRP9 CAB39L SMAD1 GHR CFAP54 AFAP1L2 RXFP2 PTPRU IL20RA ADAMTS2 CDH22 PALM2AKAP2 TCF25 CRY1 RCAN2 UNC5D RHOBTB1 TLR6 EML2 AOAH QKI KISS1R SCN8A KCNIP4 NRP2 MTNR1B LEP TCF7 PER3 FHIT ACACA SLC16A12 MAP2K5 CNTNAP2 BMP2 RNF130 CTC1 RGS12 TLR3 GNRH1 PGR LIN28B LRPAP1 PPP2CA ZNF143 MYBBP1A SLC52A2 CDHR1 SPP1 PIK3R3 ADAM23 WDR62 ACVRL1 OSBPL8 CLOCK MC4R DSG2 CYRIA NR4A1 GNA12 SNX2 NLRP3 RIPK2 THSD7B NT5C3B NDEL1 CSN2 DYSF PRKAG3 LHB PLCB3 PARD3B TNF OTOP2 DES EVPL PTPN6 NTRK2 PAM STAT5B SFTPD TSHB AGPS FSHR PDGFD FKBP7 ESR2 DDIT3 IGFBP3 SPATA16 NRG3 KISS1 SLC29A4 DEPDC5 PACRG RGS17 RALY PPP1R9A RAP1GAP2 PHB1 WNT7A ART3 SCMH1 DLG4 CFAP77 GATA6 MIA3 IL2RA NLRP5 RWDD2B CSRNP2 GNRHR PTPRT CADM2 RPTOR ANKRD52 NMNAT2 HS3ST2 ERO1B ITSN2 CNTN6 KRIT1 STAT2 TRPC7 BOLL SIX1 FSTL1 FOS ADRB3 ATXN10 CEBPD PMEL BMP4 ZNF260 LPIN1 NLRX1 NR6A1 AMH GALNT14 KCNAB1 TMEM168 ANO4 CD207 FLI1 NOX4 CCSER1 HSP90AA1 PDE10A LEPR SERPING1 TLR9 TLR4 CTNNBL1 LIFR LARS1 FAM227B GDF9 CPQ ROBO1 PLXDC2 PTGS2 MACROD2 DENND3 RAB12 DGAT2 PDE11A TNFSF13 EPG5 STAB2 ZDHHC13 TMEM154 CD4 SCN11A BRD10 PPP1R16B KIT HSPB1 ZNF592 ADD2 ITGB1 HSF1 USP32 PER1 SCAP FUS POU1F1 GNG2 SORBS2 SMOX SPTBN1 NRIP1 TPH1 GJB2 SHISA9 MTHFR MSTN ACER3 CLEC1B SLC39A5 PIK3R6 PRLR PITX2 NRXN3 DGAT1 CNTROB MARVELD1 SOX5 DIO2 TSPAN2 PTPRG GALNTL6 CUX2 CIITA F13A1 TSHR LPL TYR KCNA4 MAP7D1 FAM221B LRRTM4 ACVR2B LPIN2 LHCGR FTH1 DUSP6 SLC13A5 POFUT1 NECTIN3 NOS2 RIMS3 PPP1R37 OBSL1 CLEC1A ADAMTS1 SERPINB7 DOCK4 BTNL2 GPM6A SACM1L NAA60 NPY HERC3 CAMTA1 TLR1 CSMD2 GTF2A1 CLEC12A BFSP2 MAP2K3 SYNE2 MITF YPEL2 TACC3 TET1 TLR10 MBL2 ITGB3BP PREPL ACVR2A RSF1 STAT3 PLAAT5 LRRC59 TARBP2 ZNF391 NGF LPIN3 TRIM71 NR5A1 SCD5 PIK3CD TMEM117 NLRC4 CYP19A1 METTL21A ZP3 TMEM107 CDH23 CD226 PRNP FGD6 CSN3 PRR3 ESR1 PAEP SNRK SPEF2 SLC39A12 IL2RB ZMYND15 MED13L EMB GPR84 FABP3 PSMB9 IL1RN IZUMO1 RPL9 PPRC1 IL10 NETO2 GLCE INSC ATP8A2 ATP2A3 AMACR PTPRB SGO1 ID2 FAP ABI3BP GHRHR EXTL3 INTS7 ALOXE3 ASIP METAP1D PDZRN3 FGR SAMTOR GHRH HIP1 WDFY4 GNLY IL6R NAV3 MEF2B

Column: 12863_2024_1228_MOESM8_ESM.xlsx-SNPs_with_above_moderate_impact-Official_Gene
Genes (162): IL2RA BMPR1B FSHB SYT16 TSHR CSN3 PER1 RIPK2 NLRC4 ESR1 CD226 MIP TNF KISS1 TPH1 B4GALT6 NLRP12 DYSF LRPAP1 TLR9 TOPORS CDHR1 MTNR1B TLR7 CAMKMT METAP1D GJB2 MYLK PRG4 USP44 HS3ST2 ANK2 IL20RA RWDD2B C8A IL12B AMACR PPCS SLC26A8 STAB2 PITX2 PRR3 IGF1 DHX58 TLR4 TACC3 SERPINB7 CIITA RXFP2 PLEKHG4 SLC52A2 MTNR1A NLRP5 RIMS3 GHRHR CLEC7A NOS2 CD4 UTP20 PPRC1 NLRP9 IGFBP3 POU1F1 R3HCC1L SP110 INHBA BMP4 NKAIN3 LHB ITGAM LIFR LALBA ZP3 MC4R IL4 CRY1 ADGRF1 ICA1 KANK4 HIP1 GLI1 LAMA3 PER2 MIA3 RGS12 IZUMO1R INHA LEP SLC39A5 RBM33 TET1 KISS1R MBL2 SHC2 TP53 PDZRN4 AMH OSBPL8 CLOCK NGF MARF1 NCOA1 KLB CSN2 TNFSF13 GNRHR IZUMO1 TEX14 SLC11A1 FGD6 ASIP IL15RA LEPR TLR10 CFAP54 CXCL8 PRKAG3 CD14 DSG2 BMP15 RSAD2 TLR6 SPP1 IL12RB2 CLEC12A TLR8 CCSER2 ESR2 LRRC59 CSF2RB ZNF391 GNL2 FUS PRNP ASCC3 PEF1 PGR TLR5 GNRH1 FTO DIO2 TRAF6 EVPL LHCGR GNLY CERT1 IL1RN PRND TLR3 PRLR PER3 PAEP SERPINB12 PMEL GHR TLR2 GDF9 NLRX1 GLIS1 FSHR ASMT TMEM154
